Gene lists read by software from the paper's tables and supplementary files (Rummagene). Names were converted to human gene symbols, whatever the organism studied; row order is not kept.

Genes (102): ADAM30 AIPL1 ALPI APOF ASZ1 BHLHE23 BRCA1 BRCA2 CACNG3 CCDC83 CDX2 CIAO1 CLRN1 COPS5 COPS6 CYP11B1 DEFB118 DEFB129 DONSON DRD3 DUSP21 EEF2 EIF2S3 EIF3A EIF3G ELP5 ESX1 FARSB FIGLA FNDC7 FNTB GEMIN5 GINS2 GRM6 HSPA9 IFNW1 KIF2B LUC7L3 LYZL1 LYZL2 MEP1A MIS18A MRPL21 NLRP8 NOP58 NOTO OOSP2 OR3A2 OR5M10 OR7C2 OR7D4 OTP PANX3 PCARE PDCL2 PGLYRP2 PLA2G4E POLR2D POLR2I POLR2L PPAN PRPF38B RAX2 RFPL4B RPE65 RPL18 RPL19 RPL23A RPL3 RPL7 RPL8 RPL9 RPLP0 RPP21 RPS11 RPS15A RPS2 RPS27 RPS29 RPS4X RPS9 SEMG2 SLC2A2 SLC39A7 SLC6A7 SLC7A13 SNAPC2 SNRPB SNRPD2 SNRPE SNRPF SPATA32 SRSF11 SSX3 TMEM132D TSPO2 UROC1 VPS25 XAB2 XRN2 YRDC ZIM3
Column: 41467_2022_28884_MOESM13_ESM.xlsx-Figure_1e-Gene; 41467_2022_28884_MOESM5_ESM.xlsx-Library_annotation-Gene
Caption: We first calculated the log2-fold-change (LFC) relative to the plasmid DNA (pDNA) (Supplementary Data **1**)  Supplementary Dataset 1

Genes (14): CIAO1 COPS6 DONSON EEF2 FNTB GEMIN5 GINS2 NOP58 POLR2I PRPF38B RPP21 RPS9 VPS25 XAB2
Column: 41467_2022_28884_MOESM6_ESM.xlsx-Library_annotation-Gene
Caption: systematically assess off-targets due to mismatches with the sgRNA, we collated a set of **2**  Supplementary Dataset 2

Genes (41): CIAO1 COPS5 COPS6 DONSON EEF2 EIF2S3 EIF3A EIF3G ELP5 FARSB FNTB GEMIN5 GINS2 HSPA9 LUC7L3 MIS18A MRPL21 NOP58 POLR2D POLR2I POLR2L PPAN PRPF38B RPL18 RPL3 RPL8 RPL9 RPLP0 RPP21 RPS11 RPS2 RPS4X RPS9 SLC39A7 SNAPC2 SNRPB SRSF11 VPS25 XAB2 XRN2 YRDC
Column: 41467_2022_28884_MOESM7_ESM.xlsx-Library_annotation-Gene
Caption: To characterize the tolerance of Cas9-NG and SpG for guide-target mismatches, we selected **3**  Supplementary Dataset 3

Genes (9): BCL2 EEF2 HNRNPU KPNB1 PELP1 RPS20 SF3B1 SNRPD1 TFRC
Column: 41467_2022_28884_MOESM11_ESM.xlsx-NG-CBE_Library_Annotation-Gene_symbol; 41467_2022_28884_MOESM11_ESM.xlsx-NG-ABE_Library_Annotation-Gene_symbol
Caption: to BCL2 inhibition. We treated cells with 62.5 nM Venetoclax for 14 days (Fig. **7**)  Supplementary Dataset 7

Paper: PMC8921519
